Gene lists read by software from the paper's tables and supplementary files (Rummagene). Names were converted to human gene symbols, whatever the organism studied; row order is not kept.

Genes (29): ABTB1, ANXA6, CCND1, CD164, DNAJB6, DNM2, ELOVL7, FUOM, G3BP2, GAGE1, GCC2, GOLM1, ITGA5, KRT7, LMNB2, MSRB1, NBL1, NR2F6, OPA1, PDK4, PKDCC, PSMB10, RBKS, RGPD6, SLC2A6, SNAPC3, VAMP3, YIPF6, ZNF207
Column: Table_3.DOCX-0-Gene_name
Caption: genes between SW480 cells with DUSP9 stable knockdown and SW480-shControl cells are listed in **Supplementary Table 3**  Click here for additional data file

Paper: PMC7538709
